Paper: PMC10958789
Gene lists read by software from the paper's tables and supplementary files (Rummagene). Names were converted to human gene symbols, whatever the organism studied; row order is not kept.

Column: fpain-05-1362757.nxml-Table_1-Mapped_genes_loci_region
Genes (14): C8orf34 DCC EXD3 FAF1 FCGBP FOXP2 GDF5 ILRUN SLC24A3 SLC39A8 SOX5 SOX6 SP4 SPOCK2
